Paper: PMC9668345
Gene lists read by software from the paper's tables and supplementary files (Rummagene). Names were converted to human gene symbols, whatever the organism studied; row order is not kept.

Column: v1.xml-Table_3-Unnamed_1
Genes (15): DSG3, KLK1, TCN1, HP, HPX, MUC5B, AZGP1, MPO, DSC2, LPO, LTF, CLU, SERPINA1, DSG1, TF
